Paper: PMC7840761
Gene lists read by software from the paper's tables and supplementary files (Rummagene). Names were converted to human gene symbols, whatever the organism studied; row order is not kept.

Column: 41467_2020_20594_MOESM7_ESM.xlsx-Sheet1-Supplementary_Data_3_Genes_differentially_expressed_by_NK8_and_NK8-_subsets
Caption: albeit at lower levels than their T cell counterparts, and flow cytometry confirmed that CD**3**  Supplementary Data 3
Genes (818): ABCA1, ABRA, ACMSD, ACP3, ACRBP, ACSM6, ACTN1, ADAM19, ADAM33, ADAMTSL4, ADAP2, ADARB2, ADGRD1, ADGRE1, ADGRE2, ADGRG6, ADM, AFF3, AFMID, AHNAK2, AHR, AIF1, AIFM3, AKAP6, ALCAM, ALDH1A1, ALDH2, ALDH3B1, ALDH7A1, ALOX15B, ALOX5, ALPK1, AMPD2, AMPD3, ANPEP, ANTXR2, ANXA5, AP1S2, APBA1, APOBEC3A, APP, AQP9, ARHGAP22, ARHGAP24, ARHGAP31, ARHGEF10L, ARHGEF11, ARHGEF40, ARL11, ARPIN, ASB13, ASGR1, ASGR2, ASRGL1, ATF3, ATP1B1, ATP6V0A1, AXIN2, AXL, B3GNT5, BAHCC1, BASP1, BATF3, BCAT1, BCKDK, BCL11A, BCL2A1, BCL6, BCL7A, BEND6, BEST1, BEX5, BICC1, BLNK, BLVRB, BMF, BPI, BRI3, BST1, BTBD19, BTK, BTLA, C10orf105, C19orf38, C1orf54, C3, C5AR1, C5AR2, C9orf72, CABP7, CACNA2D3, CAMK4, CAPG, CARD9, CBFA2T3, CCDC107, CCDC149, CCDC170, CCDC85B, CCDC88A, CCR1, CCR2, CCR5, CCSER1, CD101, CD14, CD163, CD180, CD1A, CD1C, CD1D, CD1E, CD28, CD300E, CD300LB, CD300LF, CD302, CD33, CD36, CD4, CD68, CD74, CD86, CD8A, CD8B, CD9, CD93, CDA, CDC42BPB, CDC42EP4, CDH1, CDH23, CDK14, CDK2AP1, CDKL3, CDKN1A, CDS1, CEACAM4, CEBPA, CEBPB, CEBPD, CELSR1, CEP295NL, CES1, CFD, CFP, CHCHD10, CHST13, CHST15, CIITA, CIMAP1B, CKAP4, CLEC10A, CLEC12A, CLEC17A, CLEC4A, CLEC4C, CLEC4D, CLEC4E, CLEC5A, CLEC6A, CLEC7A, CLEC9A, CLIC2, CLIC4, CLMN, CMTM7, CNTLN, COL6A1, COL6A3, COL9A2, CORO1C, COTL1, CPED1, CPM, CPNE2, CPNE8, CPPED1, CPVL, CR1, CRACR2B, CREB5, CREG1, CRISPLD2, CRYBG3, CSF1R, CSF2RA, CSF2RB, CSF3R, CST3, CSTA, CTSB, CTSH, CTSL, CTSS, CTSZ, CTTNBP2NL, CUEDC1, CXCL16, CXCL2, CXCL8, CYBB, CYFIP1, CYP1B1, CYP27A1, CYP2S1, DAPP1, DCANP1, DENND5A, DGKG, DIPK1B, DLEU7, DMD, DMXL2, DNASE1L3, DOCK1, DOHH, DOK3, DPY19L2, DPYSL2, DSE, DTNA, DTX4, DUSP3, DYNLT4, ECHDC3, EEPD1, EFNB1, EGLN2, EIF4EBP1, EMC6, EMILIN2, EMP1, EMX1, ENHO, ENTPD1, EPB41L2, EPB41L3, EPHB1, EPHB2, EPHB3, EPHB6, EREG, ETS2, EVI5, F13A1, F5, FAAH, FAM177B, FAM20C, FAM222A, FAM81A, FBN2, FCAR, FCER1A, FCGR2A, FCGRT, FCN1, FFAR2, FGD2, FGD4, FGD6, FGL2, FHIP1A, FKBPL, FLT3, FMN1, FMNL2, FOLR3, FOS, FOSL1, FPR1, FPR3, FREY1, FRRS1, FSCN1, FTH1, FXYD6, FZD1, G0S2, GAA, GAB2, GABBR1, GALNT16, GALNT5, GAPT, GARIN1A, GAS2L1, GAS2L3, GAS6, GASK1B, GATA2, GBGT1, GCA, GCNT2, GGTA1, GLI4, GLP1R, GLT1D1, GM2A, GNA15, GNAQ, GNB4, GNG7, GPAT3, GPNMB, GPR162, GPR183, GPR75, GPR84, GPX1, GRIA3, GRINA, GRIP1, GRK3, GRN, H1-0, H1-10, H2AC19, HAAO, HAL, HASPIN, HBEGF, HCAR2, HCAR3, HCK, HEBP1, HFE, HGF, HHEX, HK2, HK3, HLA-DMA, HLA-DMB, HLA-DOA, HLA-DPA1, HLA-DPB1, HLA-DQA1, HLA-DQA2, HLA-DQB1, HLA-DQB2, HLA-DRA, HLA-DRB1, HLA-DRB5, HLX, HMOX1, HNMT, HPSE, HRH2, HTR7, HTRA1, ICAM1, ICOS, ICOSLG, ID1, ID3, IER3, IER5L, IFI30, IFNGR2, IGFALS, IGSF6, IGSF9B, IL13RA1, IL18, IL1B, IL1R1, IL1R2, IL1RN, IL6R, IMPA2, INF2, INSR, IQSEC2, IRAK3, ITGB5, ITM2C, ITPRIPL2, JAML, JDP2, JUNB, JUND, JUP, KBTBD11, KCNC3, KCNE3, KCNH3, KCNK13, KCNK6, KCNMB1, KCNQ1, KCTD12, KCTD15, KIF20A, KLF4, KLHDC7B, KY, KYNU, LAIR2, LAMB2, LDLRAD3, LGALS2, LGALS3, LGMN, LILRA1, LILRA2, LILRA4, LILRA5, LILRA6, LILRB2, LILRB3, LILRB4, LIMCH1, LINGO3, LIPN, LMNA, LMO2, LPAR1, LPCAT2, LRMDA, LRP1, LRP1B, LRP3, LRRC18, LRRC25, LRRK1, LRRK2, LRRN3, LST1, LTA4H, LTBR, LTC4S, LY86, LYL1, LYZ, MAFB, MAFG, MAML3, MAN2B1, MAP3K20, MARCKS, MARCO, MARVELD1, MBOAT1, MBOAT2, MBOAT7, MCCD1, MCEMP1, MCTP1, MEF2C, MEFV, MEIS2, MESP1, MGLL, MGST1, MID1IP1, MILR1, MITF, MMP17, MN1, MNDA, MOB3B, MPEG1, MPO, MPP1, MPP3, MPZL1, MRAS, MRC1, MS4A14, MS4A4A, MS4A4E, MS4A6A, MS4A7, MSR1, MTCL2, MTMR11, MUC5AC, MUC8, MYCL, MYO1A, MYO7A, MYOF, NAGA, NAMPT, NAV1, NCF1, NCF2, NCF4, NCKAP5, NDRG2, NDST1, NECTIN2, NEGR1, NEIL3, NELL2, NFAM1, NFE2, NFKBID, NIBAN2, NICOL1, NID1, NIPSNAP3B, NLN, NLRC4, NLRP12, NLRP3, NME2, NOD2, NR4A1, NR4A3, NR6A1, NRARP, NREP, NRG1, NRGN, NRP1, NT5DC2, OLFM1, OLFML2A, OPLAH, OSBPL1A, OSCAR, OSM, P2RX1, P2RY1, P2RY13, P2RY14, P2RY2, P2RY6, P3H2, PABPN1, PADI2, PADI4, PAK1, PAPPA, PARM1, PARVB, PCDHGB4, PDE4B, PDK4, PDLIM7, PERP, PFKFB3, PGD, PHACTR1, PHLDA2, PID1, PILRA, PIP5K1B, PKIB, PLA2G4A, PLA2G7, PLAUR, PLBD1, PLD4, PLK3, PLP2, PLPP7, PLPPR2, PLXDC2, PLXNB2, PMP22, PPARGC1B, PPFIA4, PPIF, PPM1H, PPM1J, PPP1R14A, PPT1, PRAM1, PRDX3, PRKRIP1, PRLR, PRR11, PRRG4, PRSS35, PSAP, PTAFR, PTGFRN, PTGIR, PTGS1, PTGS2, PTPRK, PTPRO, PYCARD, PYGL, QPCT, RAB13, RAB20, RAB31, RAB32, RAB34, RAB3D, RAB44, RARA, RASGRP4, RASSF2, RBBP8, RBM47, RBP7, RCN3, RELT, REPS2, RETN, RGCC, RGS10, RGS18, RHBDF1, RHOU, RHPN1, RILPL2, RIN1, RIN2, RNASE2, RNASE6, RNF130, RNF144B, RNF175, ROBO1, ROGDI, ROR1, RPH3A, RRAGD, RTN1, RUMY1, RUNX2, RUSC2, RXFP2, RXRA, RYR1, S100A12, S100A8, S100A9, S100Z, S1PR3, SAMD13, SASH1, SCARB1, SCARF1, SCLY, SCML1, SCN9A, SCNN1A, SDSL, SECTM1, SEMA3C, SEMA4A, SERPINA1, SERPING1, SETD7, SEZ6L, SGCE, SGK1, SH2B2, SH3BP4, SH3RF1, SH3TC1, SHTN1, SIGLEC1, SIGLEC14, SIGLEC5, SIGLEC6, SIPA1L2, SIRPA, SIRPB1, SIRPB2, SIRPD, SLC11A1, SLC15A3, SLC16A3, SLC19A1, SLC24A4, SLC2A9, SLC30A3, SLC37A2, SLC41A2, SLC43A2, SLC46A2, SLC4A3, SLC7A5, SLC7A7, SLC7A9, SLC8A1, SLC9A7, SLITRK4, SMARCD3, SMCO4, SMOX, SNAI1, SNN, SOCS3, SORD, SORT1, SOX4, SPATS2L, SPC25, SPDYE16, SPESP1, SPI1, SPINT1, SPINT2, SPNS3, SRC, ST14, ST3GAL6, ST6GALNAC2, STAB1, STARD8, STEAP3, STON2, STX11, SULF2, SULT1A1, SUSD3, SYNGR2, TAF4B, TAFA1, TALDO1, TASL, TBC1D12, TBC1D2, TBC1D4, TBC1D8, TBC1D9, TCEA3, TCF4, TDRD9, TENM4, TFEC, TGFBI, TGM2, THBD, THBS1, TIMP2, TKT, TLE3, TLR10, TLR2, TLR4, TLR5, TLR8, TMEM121B, TMEM132A, TMEM144, TMEM14C, TMEM150B, TMEM154, TMEM170B, TMEM176A, TMEM176B, TMEM40, TMTC1, TMTC2, TNFAIP2, TNFRSF10B, TNFRSF10D, TNFRSF21, TNFRSF6B, TNFSF13, TNFSF13B, TNNI2, TNNT1, TNS3, TOP1MT, TPCN1, TPPP3, TREM1, TREML4, TRIB1, TRIM67, TRIP10, TRIQK, TRPC6, TSPAN33, TSPO, TTYH2, TUBB4A, TUBB6, TYMP, UAP1L1, UBE2E2, UBTD1, UBXN11, UGGT2, UNC5A, UNC93B1, UPK3A, USP6NL, VCAN, VDR, VEGFA, VENTX, VIM, VIPR1, VNN1, VPS37C, VSIG1, VSTM1, WDFY3, WDFY4, WDR49, WLS, YBX3, ZBTB46, ZC2HC1A, ZC3H12C, ZDHHC1, ZFP36, ZMYND15, ZNF229, ZNF334, ZNF366, ZNF385A, ZNF467, ZNF503, ZNF697, ZNF703

Column: 41467_2020_20594_MOESM9_ESM.xlsx-Sheet1-Unnamed_2
Caption: in a mixed peripheral blood mononuclear cell (PBMC) population (Supplementary Fig. 8, Supplementary Data **5**)  Supplementary Data 5
Genes (49): ABCE1, ADAM7, ANKRD7, AQP8, ARFIP1, ASB14, BPHL, CCNC, CD163L1, CEP350, CHRNA10, CMTM4, COPG2, COPRS, CTNND2, DDX10, DDX46, DOCK10, DRD5, EIF3A, EXOC2, FAM217B, GATA2, HOXA5, LLGL2, MCOLN3, MIA2, MIER2, MPHOSPH9, MSH3, PEX6, PGBD5, PGLS, PHOSPHO1, PIWIL1, PML, PRSS48, RANBP9, RNH1, RXRB, SLC35B3, SMC6, TRIM48, VPS36, XAGE3, YTHDF2, ZC3H13, ZNF35, ZNF45

Column: 41467_2020_20594_MOESM6_ESM.xlsx-ITN8black_symbols-Unnamed_2
Caption: enrichment analysis against public repositories of immune signatures17. The largest module (‘black’, Supplementary Data **2**)  Supplementary Data 2
Genes (416): ABR, ACBD5, ACSL4, ACTN3, ACVR1C, ADAM8, ADAMTS1, ADAP1, ADGRB2, ADGRG1, ADIPOR2, ADRB2, AFDN, AFF3, AGAP1, AGPAT4, AGTRAP, AJM1, AK1, AMOT, ANK1, ANKRD13B, ANO9, ANXA4, APH1B, APMAP, APOBEC3F, APOBEC3H, AQP3, ARHGAP10, ARHGAP11A, ARHGEF12, ARHGEF28, ASCL2, ATL1, ATP1A3, ATP1B3, ATP2B4, ATP6V1D, B3GAT1, B4GALNT4, B4GALT2, B4GALT5, BCL2, BEX2, BEX3, BEX4, BFSP1, BMP1, BPGM, C12orf75, C1orf21, C20orf203, C4orf50, CAB39L, CACNA1I, CACNA2D2, CACNB3, CAMK2N1, CAMK4, CAPN15, CASZ1, CCDC112, CCDC197, CCL4, CD226, CD244, CD28, CD320, CD55, CDC50B, CEP78, CERCAM, CHD7, CHRNE, CHST12, CIMAP2, CLCF1, CLDND2, CLEC2B, CLIC3, CLSTN3, CMKLR1, COLGALT2, COPZ2, COTL1, CR1, CR1L, CR2, CRABP2, CRYBB3, CST7, CTSA, CTSC, CXCR1, CXCR2, CXCR5, CYP51A1, DAPK2, DBI, DHRS7, DHX58, DLG5, DLL1, DMPK, DNAJC1, DNPH1, DOC2B, DOCK5, DOK2, DPP4, DPY19L1, DRAXIN, DSTN, DUSP16, EBP, EFHD2, EFNA5, ENPP4, EPB41L4A, EPHX4, ERBB2, ERRFI1, F2R, FADS1, FADS2, FADS3, FAM131B, FASLG, FBXW5, FCGR3A, FCRL6, FGFBP2, FNDC3B, FRMPD3, GAB3, GDPD5, GFI1, GFOD1, GK5, GLB1L2, GNAL, GNAO1, GNAQ, GNLY, GOLIM4, GOLM1, GPR137B, GPR141, GPR15, GPR153, GPR18, GPR27, GRAMD4, GSAP, GXYLT1, GZMB, GZMH, HAPLN3, HDGFL3, HEATR9, HEG1, HELB, HIRA, HIVEP3, HLA-DPB1, HOPX, HS6ST1, IFNG, IFNLR1, IGF2R, IL23A, IL32, IL5RA, IL7R, IQSEC2, IRF4, ITGAM, ITGB1, ITM2C, ITPRIPL2, JAKMIP1, JAKMIP2, JAML, JAZF1, KATNAL1, KIAA1671, KIF19, KIF21A, KLF8, KLRD1, LAG3, LAIR2, LAPTM4B, LGALS1, LGR6, LILRB1, LLGL2, LRFN2, LTB, LTBP4, LYAR, MAF, MANEAL, MAP3K7CL, MARK4, MATK, MB21D2, MBP, MCTP2, MDK, ME3, MIDN, MLC1, MSC, MTSS1, MVB12B, MXRA7, MYBL1, MYO15B, MYO1G, MYO3B, MYO6, NACC2, NAPB, NBEAL2, NCALD, NCAM1, NCKAP1, NCR1, NCS1, NEDD9, NKG7, NME8, NMUR1, NTNG2, NUAK1, NUGGC, OASL, OR6T1, OSBPL5, PAFAH2, PALLD, PARP15, PATJ, PATL2, PCBP4, PCDH1, PCGF3, PDGFD, PDGFRB, PDZD4, PEAK3, PECAM1, PLEKHA8, PLEKHG3, PLOD1, PLTP, PODN, POFUT4, PPA1, PPM1L, PPP2R2B, PRF1, PROK2, PRR5L, PRSS23, PSTPIP2, PTCH1, PTMS, PTPN12, PTPN7, PTPRM, PXN, PYHIN1, RAB11FIP5, RAB38, RALGPS2, RAP1GAP2, RAP2A, RASGEF1A, RASSF1, RCAN2, RCVRN, RDH10, RDX, RGS9, RHBDF2, RHOBTB3, RHOC, ROPN1L, RORB, RPL39L, RPS6KA4, S100A4, S1PR5, SAP30, SATB2, SBK1, SCD5, SCN8A, SCP2, SERTAD3, SESN2, SETBP1, SGCD, SGSM1, SH2D2A, SH3BP5, SH3RF2, SINHCAF, SLC14A1, SLC15A4, SLC1A7, SLC2A8, SLC4A4, SLC9A9, SLCO4C1, SMAD7, SMPD3, SNX24, SOAT2, SOX13, SPECC1, SPON2, SPSB1, SRXN1, SSBP3, SSX2IP, ST6GALNAC6, ST8SIA6, STARD9, STOM, STRBP, SUSD1, SYNE1, SYNGR1, SYT11, SYTL3, TAF1B, TARP, TAS2R4, TBC1D19, TBKBP1, TBX21, TESC, TESK1, TFCP2L1, TFDP2, TFR2, TGFBR3, TJP2, TLR3, TMCC3, TMEM181, TMEM184B, TMEM255A, TMEM45B, TMEM63C, TNFSF8, TOX, TP53I11, TPST2, TRAT1, TRIM59, TSHZ3, TSPAN18, TSPAN2, TTC16, TTC38, UBASH3B, UBXN10, UCK2, USP28, VANGL1, VAV3, VCL, VPS9D1, VSIG1, WEE1, WIPI1, WNT10B, XPNPEP2, YPEL1, ZBP1, ZBTB38, ZBTB44, ZBTB7B, ZDHHC9, ZEB2, ZFP1, ZFP28, ZFP92, ZFYVE28, ZFYVE9, ZIK1, ZNF107, ZNF154, ZNF256, ZNF365, ZNF426, ZNF440, ZNF485, ZNF502, ZNF516, ZNF586, ZNF618, ZNF671, ZNF677, ZNF683, ZNF69, ZNF772, ZNF776, ZNF813, ZNF814, ZSCAN18
